Source: Rummagene, which extracts columns of genes from supplementary tables. Genes are given as human symbols even where the study used another organism, and not in the table's order.

Genes (5): ALPL CTSK LRP5 PHEX PLS3
Column: JBM4-2-1.nxml--Genes_associated_with_disorder
Caption: AFF were identified in 7 monogenetic bone disorders. These findings are summarized in Table **2**  List of Monogenetic Bone Disorders Associated With Atypical Femoral Fractures (AFFs)ALPLPHEXCTSKTCIRG1, CLCN7, OSTM1, PLEKHM1, SNZ10, TNFS11, TNFRSF11A, CA11LRP5COL1A1/1A2, CRTAP, LEPRE1, PPIB, SERPINH1, FKBP10, PLOD2, SP7PLS3

Paper: PMC6124156
